Paper: PMC6099477
Source: Rummagene, which extracts columns of genes from supplementary tables. Genes are given as human symbols even where the study used another organism, and not in the table's order.

Column: EPI-59-1557-s001.docx-5-Associated_KEGG_Pathways_1
Caption: genotyped with the Infinium HumanOmniExpressExome Beadchip (Illumina Inc, San Diego, CA, USA). See Data **S1**  Click here for additional data file
Genes (6): CLTCL1, FCN1, MPO, RAB20, SLC12A8, XPO1
